Source: Rummagene, which extracts columns of genes from supplementary tables. Genes are given as human symbols even where the study used another organism, and not in the table's order.

Genes (2202): NFATC4, GPX1, RPUSD1, STING1, ARHGAP12, ROGDI, TBC1D3D, SGSM2, ACP6, TRIM56, EPS8L3, RBL2, TRIM29, POLR1C, SYT8, POLD4, EIF2AK1, FSAF1, SERPINH1, AP4B1, SEC61A1, TTC14, HLA-F, MRFAP1L1, RFC4, C1RL, SARS2, ITGB1BP1, TJP2, ILK, SRSF6, MCM7, UNC13D, GFUS, IQCK, LRATD2, MCRS1, PPP1R16A, STN1, HGS, LRRFIP1, HIP1R, DNAJC2, SPSB2, CLN3, MED23, DDX39A, TSPYL2, ATF3, IL17RE, LGALS8, ELL3, MYH11, RASA4B, CRKL, EIF4A2, SUPT6H, POMGNT1, IP6K2, PARP10, UTP6, NOS3, SEMA3B, KPNB1, PKN1, HSDL1, FCHSD2, PICALM, TBC1D3I, TTLL3, CXCL1, HEXD, RCN1, RNF220, ZNF76, ELAC2, HLA-C, PTPRE, DNAJA3, PBX2, ZFAND2B, DUS3L, GOLGA8A, ACAD8, TMEM80, GGT5, RGS14, TMEM218, STARD3, SZT2, HSF4, S100A4, CAPN2, TP53I13, TOP1MT, TMEM205, PIGO, ATG101, SUGP2, ZNF646, CD47, SIK1, GSAP, NOXA1, ARSD, PLEKHA2, ZRANB2, PNPO, SLC35H1, MRPL49, DENND2D, CSTPP1, PABIR2, PDGFC, AMDHD2, APEX1, EPB41L2, VRK3, GANAB, RAP2C, BCL2L1, ACIN1, MBD4, SLC29A1, PLD3, ALDH6A1, MYO19, HEATR1, ABI2, SPSB3, SHISA5, PRSS12, ARAP1, ANKRA2, ARL2, SH3BP5, CD276, CPSF4, NAGK, UBXN11, GABARAPL1, PILRB, CTRL, NFATC2IP, POLR2J3, RRBP1, AKT2, RNASEH2C, INTS15, GOLT1A, ZFP36, CORO1C, MMEL1, ARHGAP21, DPH7, KCNN4, KDM6B, COL16A1, RPLP0, MRPS27, TINF2, PYGB, DIMT1, MAN2B2, RESF1, ZFP62, PDCD6, NSUN5, CD46, NPAS2, SLC35A1, EZH2, SP100, CNOT12, GATD3, CCNG1, NARF, TTC1, MRS2, EEF1D, IFT20, MROH1, PIP4P1, POGZ, HDDC3, ELP2, LFNG, VMA22, MBOAT7, PLVAP, CDC42SE2, SH3GLB2, PPCS, USP3, SPATA21, FTSJ1, MAPK7, PRR14, ZNF655, SAMD4B, KCNC4, HNRNPDL, MLKL, CEBPZ, NUDT16, NAA35, SLC12A7, MOV10, HAUS4, FBXL6, CRB3, PLD2, SRSF2, SGSH, CCDC57, RPL10, VPS4A, POLDIP3, SLC33A2, CLDN7, ARHGEF40, DUSP22, RPL13, ARPC3, ACTG1, CENPT, GUK1, ICMT, ATXN2L, CUEDC1, METTL13, QSOX1, PGAP6, NGDN, HSPA8, ZC3H18, CC2D1B, CIZ1, METTL3, AFMID, WHR1, PREB, SUMO1, BCAM, IPO8, EMC8, PML, AP4M1, SLC5A10, GLG1, EPHX1, MRPL43, ACAD9, ZNF496, MRFAP1, ANP32E, CIAO1, RWDD2B, SGF29, HNRNPC, HCFC1R1, TMEM214, TLCD3A, TNPO2, ABCB8, ZNG1A, CAMSAP1, BCL2L15, PAK6, CTSS, TFE3, COXFA4L3, MCAM, NEU1, MIB2, NSMF, MSL1, VPS52, TGIF1, SMIM29, ARHGAP45, SLC38A2, CSTF3, PTDSS1, NPIPB4, CLK3, PRKCSH, DENND6B, NGRN, C4B, SLC25A35, C4A, MIIP, IKBKB, MMP23B, ALOX5, ORMDL3, PCYT1A, SULT1A4, YWHAZ, DDX51, TYK2, UBE2J2, TRAPPC1, LPIN3, AKR1A1, NOP56, DHRS12, SUN1, TNFAIP2, CYP51A1, NUBP2, GSTK1, ITFG2, ITGAM, SACK1H, KHK, WBP1, BCL3, CHKB, MXD1, SLC3A2, PEX19, TMEM87A, VPS9D1, MS4A6A, GRIPAP1, FYCO1, WDR54, SLC25A23, C2CD2L, TEPSIN, SAFB2, HEMK1, TMC4, SH2D3A, DGLUCY, LPGAT1, RSRP1, HLA-DQA1, RHBDF2, PDK4, RBM25, SAT2, RECQL4, CFLAR, OS9, IL32, ATAD3B, CIAO3, ARGLU1, PMPCA, MRNIP, TRAPPC10, TCF3, CASC3, AFAP1, DAP3, GUSB, MUS81, TMEM120A, LDAF1, SNRNP27, ANKRD37, DEDD, HINT2, EIF2AK4, AP5Z1, SETD5, MICA, ZSWIM7, CLK2, MGAT4B, PCED1A, JTB, TBCE, FAU, SUSD6, PTBP1, PSMB7, DHRS3, GRN, MCOLN1, KIF22, RGL3, NELFE, GPRC5C, PPP6R2, ZNF276, PRKAB1, TMEM120B, COX7A1, ASL, DVL2, MEN1, SNRNP200, CHLSN, CDK5RAP3, SMTN, TMSB10, CNBP, ST6GALNAC1, ZNF513, PCID2, EMD, NFE2L1, PPFIBP2, HIBCH, CLASRP, POFUT1, CLU, KLC2, SPAG4, GTF2H4, EXOSC8, SRSF1, KRI1, PPP2R3B, FUT6, MBNL2, PHF1, DDIT4, ULK1, GNB2, NOP14, LONP2, POLR3H, CHPF2, GMPPA, SLC25A37, HSD17B1, TPM1, ZMYND19, YTHDF2, ANKRD10, POLG, NCAPG, CD27, ADCK5, MARF1, LIN37, ARPP19, SREBF1, ZSCAN21, RHOBTB1, STAT2, QRICH1, DLG5, CHI3L1, MDM2, ARFIP2, EBNA1BP2, DPH1, LAMC1, ATL2, KIAA1217, PC, DXO, USP39, PTGES2, RCCD1, CYBC1, TBC1D3, CDK5RAP1, RHPN1, ANKHD1-EIF4EBP3, SF1, ITGA7, SEMA7A, LAMB2, ATP2C2, SIGMAR1, HNRNPUL1, RBM5, TRAM1, NFKBIA, MXRA8, METTL5, ABHD11, CHTF8, WDR48, HLA-DMB, ERAP1, NPIPA8, MRPS22, DVL1, SLC16A5, AKAP8L, HAX1, WDR45, PPT2, EIF4A1, SORL1, SLC25A26, ZNG1F, SQSTM1, EIF1, RECQL, DPP7, KLHL36, ALAD, SLC17A9, ATG4B, CAST, SLC39A7, NXF1, RABAC1, CALCOCO1, FBXL15, TRIM8, OXLD1, SLC5A2, PRPF3, UBXN4, DDX11, STK36, RPS2, ZFYVE27, NISCH, TBC1D20, CCAR2, CXCL3, NEMF, SMARCD1, GSDMB, CAMK1, BORCS7, PODXL, SLC39A4, TTLL4, RNF7, SRGAP2, RTKN, TTC9C, TMEM219, MDP1, LRRC37A, RALGDS, USP20, TPCN1, AKAP9, FN1, PLCG1, LAMA5, NR2C2AP, RABL2A, CDC16, ELF3, CENATAC, SPINK1, ENG, RAB3GAP1, LPCAT4, COMMD3-BMI1, CCDC24, ISYNA1, ZNF446, IFFO1, DRC4, METRN, MAF, DGKQ, RPP14, MSTO1, ARHGDIA, IFI44, ZMIZ2, LYPLA2, CDK17, PCYT2, KRTCAP3, STK38L, CHORDC1, C20orf96, GALT, SEMA4C, FARP2, SLC66A1, SEC23IP, PMPCB, ATPAF1, FYRD1, EPHA2, COL9A2, ALG12, VILL, TP53BP1, MAP3K15, WSB1, ECE1, RGS1, NAXD, ABCD4, SNRPA, ECHDC2, RPL38, ULK3, PLK1, RBM19, APBA3, ZNF219, DCAF7, SLC25A28, TRMU, DHX58, COL17A1, PLEKHB1, PFDN6, DNM1L, ERF, FAM120A, TMC5, CENPB, RABGGTA, DCTN5, TRIM13, TMCO6, GRB7, GON4L, NPIPA1, TMEM175, ADCY7, CDC42EP4, PPIH, PRPSAP1, PLEKHG2, HARS2, HP1BP3, FAM156A, SRSF11, P2RX4, GSTO2, ICAM1, SPATA20, NLRC5, USP34, NMRAL1, SFXN4, CGN, NOL12, SMIM15, PKN2, TBC1D3L, HLA-DMA, PPT1, PTPRA, PSMA4, RNF166, HNRNPA1, POU5F1, PTPN1, MPI, STARD10, KIF12, SRRT, PDGFA, RBMX, TSPAN8, SLX1A, RNF43, CAMK2G, TXNIP, NFKBIB, PCGF1, UBB, CALR, NOL6, SLC9A1, C5orf24, ECI1, RPP21, SEMA4G, ANKS3, EIF2B4, NFS1, MST1, STAT3, TMEM126B, TMEM250, LUC7L, OSBPL2, MRPL42, TMEM179B, POLR1H, TMEM176A, CISD3, TRMT2A, SYVN1, ICAM3, SLC11A2, ENGASE, FBRS, GAK, FNBP4, SGSM3, RBM4, CDK10, GBF1, TRADD, CYLD, ATAT1, DUS1L, NCBP1, EXOSC7, MLEC, SLC10A3, DCAF8, PFN2, WDR59, SLC67A2, RABGGTB, GPC1, THOC6, GGA3, WRAP73, TCEA2, MATR3, TRIM28, MUC3A, POLR3C, INTS11, TSSC4, RIN1, ZBED11, SPNS1, VCAN, CDK2AP2, ARAP3, GTF2I, ASCC1, TRMT1, SYTL1, FUS, MLLT6, NPIPB11, ANKZF1, MTG1, MYO15B, CTDSPL, PGAP3, E4F1, CTC1, RAB17, TBC1D12, SOD3, EXOC7, LRP10, SLC19A1, RING1, NSMCE4A, TNIP2, SLC7A6, CUL4A, AUP1, PREPL, UBC, FLAD1, EHBP1, FMOD, PKMYT1, AKAP17A, TRIM27, TSPAN17, CTNS, GGT7, OSBPL7, DELE1, DDR1, NDUFB10, SHROOM1, NUP214, ENDOG, ZDHHC7, TRAF4, SLC16A3, KXD1, EWSR1, CHD3, TMEM63B, ERCC5, PCNX3, MANSC1, RPL41, NUDT8, ARRB2, ERBB2, OTUD5, SCMH1, UNC50, ABCC3, SLC41A3, STAT6, YIPF3, NDRG1, MAX, EFNA1, MAN1A2, ZSWIM8, GPSM3, SUPT20H, FKBP9, TMX2, ZXDC, MAZ, UNC119, STX16, JUND, VWA5A, NDUFS2, BRD8, CYC1, TRAF7, TRIM15, PMM1, SRRM2, TIMM10B, CCDC107, SLAIN2, THAP7, SH3RF2, PMF1-BGLAP, UBE2D4, AKT1, MMP2, ARHGEF18, MAP3K11, RPRD1A, FIRRM, ELOB, MFAP4, UBE2D2, PSMC3IP, WDR19, EXOC2, SRPRA, P4HTM, RBM39, TSEN54, TRIM5, ALS2CL, KDM2B, RPL27, GDE1, LONP1, VPS28, LTO1, PHPT1, RBBP6, NAP1L1, CFAP206, OAS2, NR1H3, ATG4D, TNFRSF10B, NUMA1, TSLIG2, DOK4, TAOK2, MED16, IFRD2, GSK3A, RER1, MRGBP, TIA1, GNPNAT1, INO80E, RIC8A, SFPQ, PHKG2, HDHD3, DEXI, NOSIP, SIRT6, MOGS, VEGFA, STUB1, PPM1G, TYW2, PPAN-P2RY11, CFAP410, TUBG2, LAMA4, FAAP100, CAND1, NELFCD, AKAP13, CEMP1, E2F4, TINAGL1, ERP29, CREBZF, NFKBIZ, SLC27A3, MICALL1, GLYCTK, BAIAP2L1, MBD6, MFSD12, STRADA, REPIN1, SP140L, SPEN, NCBP3, SFI1, ALKBH2, MRPL21, TBC1D3G, NBPF12, CLIC1, METTL17, DNAJC4, COPS8, RIOK3, PODNL1, TMEM109, EMC10, ARRDC2, DPH2, KLC1, UBXN6, MAN2A2, RPS25, DENND4B, MEF2A, ENO2, ORAI3, DNAJA4, TNS2, TBC1D3F, MAFK, PLK3, CCDC159, COPS5, HMGN3, CHD2, GSE1, DCXR, AMN, BHLHE40, DHRS11, TRIM22, PDE7A, RASSF1, LMBR1, PEF1, PISD, DIS3L2, EIF3J, CUL9, DDX23, DDX41, BET1L, SCNN1A, PLEKHA7, HES4, NPR2, CSNK1A1, DUSP3, GPR137, ANKLE2, FAM24B, RABL2B, PHLDB1, RPL18, SLC12A9, ANKRD9, GLT8D1, PPP1R37, SEMA4B, VAMP2, RECQL5, MFF, SLC2A3, WDR55, GPAT2, TMEM259, PPP1R35, UPF3A, OCIAD1, TMEM150A, LDLRAD2, CELF1, RPS23, SON, TTC17, GSDMD, EIF4G2, C18orf21, AEBP1, PTTG1, SUN2, EDC4, DENND1C, DNAJA2, C19orf47, TMPRSS3, PHF8, KMT5B, CREB3L4, IFT172, NUCB1, SP110, ACD, TMEM181, MOSPD3, TNFSF13, SIGIRR, FAAH, PHF11, ARFGAP1, ARMCX3, BCKDHB, STX10, PIN1, BRD7, RNF149, RDH5, GBA2, PCNT, BPNT1, DCAF11, ENOSF1, PSD4, PNRC1, TUT1, ZDHHC20, RPAIN, EMC9, PARP2, DNAJB12, LPAR6, RIPK3, SNAPC3, PKD1, SNRPA1, ADAM8, BAP1, RAF1, PI4KB, SRSF3, AK2, PEX1, RPL18A, AMPD2, TMT1A, COG1, TRA2A, TMPRSS4, GTPBP3, SRSF5, GORASP1, RETREG2, SMARCD3, ADCY6, CRYBG3, ACAA1, COX4I1, TARBP2, RFNG, ACSF2, PPP1CC, VWA2, NUP62, LEMD2, SLC50A1, SLC25A29, FAHD2A, EPS8L2, COX15, SNED1, SCAND1, CTNNB1, JMJD8, LETMD1, GTF3C5, HEXA, SEC62, SKIC2, SDCBP2, TRMT61B, IQCE, RGL2, TREX1, EIF3B, CACTIN, MTG2, CEBPZOS, MMP28, NBEAL2, DGKZ, PTPN23, ANTKMT, GPAA1, MEIS1, PFKM, ATG16L2, XRCC3, TK1, ATP2A3, FARP1, BOLA1, VMP1, SLCO4A1, MAGED1, COMMD4, U2AF1L4, DENND4C, TAPBPL, TBC1D8, CARD19, TRIP6, TOPBP1, IVD, H2AX, USP54, MCRIP2, NCKAP5L, ZFAND5, TFIP11, BAZ1B, GGT1, DHX15, ACADS, SNX13, PGGHG, DHPS, ORC2, ANKS6, TMEM97, PSME1, HNRNPH1, LMNA, RPL15, DCUN1D5, MCM3AP, MINK1, ARG2, MKNK2, NAA60, LDOC1, VARS1, PRKCZ, HNRNPD, PGM3, VAT1, TSLIG3C, LZTR1, EED, PKP3, SMUG1, WDR90, HSPG2, ITPA, EME2, RELL2, RBCK1, PPP1R26, EEF1B2, GTF2H2, PHC1, IRAK1, ARMCX6, HPS1, NR4A1, CLIC3, CIAO2B, AKIP1, SOX13, KLHDC2, FLII, ADD3, CALM3, FNBP1L, RAPGEFL1, PABPN1, RAD9A, TMUB1, LUC7L3, INAVA, SLC35C1, CAPN15, PIGQ, SELENBP1, PLEC, RTEL1, PHAF1, C6orf141, SPNS2, TUBGCP4, CEP57, ALPK1, PICK1, SHC2, JUP, TRABD, MINDY1, ATG2A, SSH3, LRRC14, PKDCC, LENG8, RPUSD3, GOSR2, RNMT, NME3, ARHGEF16, IRF3, JMJD7, ANKRD28, FANCL, TSPAN1, LMBR1L, OGFOD2, WTAP, STX1A, CYTH1, CPSF7, FBXO22, IL11RA, NPC2, LAMC2, RNF167, IL17RB, WDR73, MAT2A, MTMR1, CACNB3, METTL2B, CD164, DMTF1, FHIP2B, POLR2H, FASTKD4, CCPG1, ATXN2, AP2A2, BIRC3, ADAM28, CTSB, RIOX2, MLX, CSNK1D, PEX11B, FEN1, HSPA1A, CCDC88B, ILKAP, PTPRF, ATG13, ZNF384, ARID5A, KMT2B, SLC46A3, TEAD3, HSPH1, TRIM41, PSMC5, DPAGT1, MPZL2, PTDSS2, KAT5, LRRC75B, RHOT2, TM9SF1, MFGE8, BIK, DDX17, UBL4A, SLC37A4, THYN1, DRG2, MICAL2, RBBP4, ACAP1, MED8, ZNF710, TRIOBP, IVNS1ABP, SLC33A1, EPHA1, FCSK, FLNA, ABHD17A, TJAP1, YTHDF1, DLST, TRAPPC5, FAABTP, CIRBP, SRPK2, WASHC2C, NPIPB3, TARDBP, DPM2, DHX34, KYAT1, MLLT1, MRPL20, DDX5, SAT1, KAT8, DERL3, ZC3H12A, RPS6, WDR13, RUSF1, MRPL35, FARSA, EXOSC10, RUSC1, CEP170, OPLAH, PNKP, TBP, AP3M2, SYNRG, PRPF8, EID1, TSTD1, RMND5B, TMUB2, ALDOA, PIDD1, ZNRD2, TYMP, SLC25A3, ENTR1, MFNG, HMG20B, XPC, CDIPT, UBXN1, C8orf33, PLEKHG5, DIS3, SULF2, TRIM47, RXRB, DHRS1, PRICKLE4, POGK, ACSM3, GMPPB, ZDHHC18, CEP170B, SACK1E, ID1, CCNL2, GPX8, TMEM63A, MAPKAPK2, LRRC37A2, THEM6, ELMO3, SLC25A39, SMAGP, PTP4A3, RPS16, CHID1, DUSP8, RPS11, PQBP1, SARM1, MPV17, ZBTB48, MTA2, ANAPC4, PPID, MXD3, IGSF8, HMGB1, FAM177A1, USF1, IDH3B, RBM17, LRCH4, ANO9, GGA2, ZNF688, ESRP2, ITPR3, GTF3C2, FXYD3, SLC35E1, ANKMY1, SAPCD1, HDAC7, G3BP1, RPRD2, PAXX, ARFRP1, CCN1, GTPBP1, RPS27A, CNOT11, KDM5C, VAMP8, GDA, RANGRF, B2M, HMGCS1, ACP1, BBS4, POLRMT, BCLAF1, PLXNB1, ACBD4, MAP3K10, TPD52L2, HNRNPH3, SLC6A6, RAB24, PAFAH1B3, BDH2, MIER1, TMEM94, RAB40C, INTS3, REEP4, SHFL, MRPS7, FAM3A, UBALD1, ZFYVE19, DNM2, ARL4C, SPIN2B, EML3, MEF2D, SRR, HSH2D, MIEF1, ARHGAP27, UCKL1, POLL, EXOSC9, LRP1, FDPS, LPCAT3, MRPL55, WDR46, ANTXR2, RTL8C, LNX1, TAF6L, PNKD, PELP1, BACC1, TSR1, CEP95, TRAPPC14, SPRYD3, N4BP2L2, SLC8B1, PI4KA, PITRM1, DHCR24, TRIP10, TCOF1, FBL, IFT27, CCNL1, TMEM132A, ARRDC1, RTL8A, ZNF207, CYBA, USP21, TAF1C, ZMYM5, CALCOCO2, TARS2, GFER, MBOAT2, PRSS22, CCNG2, MBD1, CAPN8, DAB2IP, ABTB1, YJU2B, NADK, INF2, SYNGR2, SPOUT1, ELP5, GIPC1, COX20, ACSS2, NFRKB, NCLN, TCIRG1, NOP2, PIGG, HYOU1, PPP1R12C, NICN1, ZNF740, HAGHL, FTH1, IFT122, CDC42BPB, SPIDR, SLC39A9, CDKN1C, RSU1, RPS6KB2, MYRF, OSGEP, PDHA1, GRTP1, SLC25A25, HMBOX1, PTPRH, EHBP1L1, MAGED2, CRBN, TNK2, ERN2, CLK1, XIAP, SLC46A1, FMNL1, TNIK, ATP5F1D, ACAP3, C2orf68, C8orf82, FBXO44, STXBP2, CEPT1, UBR4, APAF1, TRIM16, HYI, PER1, WDR6, CSNK1E, TBC1D3C, PIH1D1, GALE, KRT8, TMEM234, DHX30, RAVER1, AAAS, DCN, PARP8, GTF2IRD1, NAT9, EARS2, UBA7, APOLD1, TEP1, ADM, COQ7, SMG5, TAPBP, TGOLN2, PPP1R8, COPS7B, R3HCC1, RAB34, FASTK, AHNAK, PIEZO1, ATF4, SRA1, PECAM1, HLTF, AP2M1, CYREN, RBM26, MICALL2, ARL6IP4, BICDL1, PLAU, FOS, KMT5C, NIT1, POLR2B, MST1R, IST1, TBC1D3B, ARSA, ERBB3, PPP2R5B, DAXX, NCOA7, NMT1, KLF13, ING4, YDJC, LIME1, C1R, NPIPA7, APH1A, SERPINA1, MRPS18C, TM2D1, MTCH1, WDR83, ITPKC, TRPC4AP, ZFP36L1, HECTD4, ANO1, MORC4, RELA, TMEM161A, LMF2, SCYL1, AGAP2, NME4, KATNBL1, ASPHD1, FLYWCH1, XPNPEP1, PTRH1, NPC1, RPS18, OSBPL10, NIT2, ADCY4, ACAD10, S100A13, XBP1, JAG1, DDX42, OXSR1, GTPBP2, TC2N, TYMS, DYNC1LI2, ZC3H11A, IRF9, CDC37, THBS3, DGAT1, B4GALT3, SUMF2, CXXC1, GOLGA2, TBC1D3H, MAPK13, CS, BACE1, PCBP2, GPAT4, SMARCC2, TMEM138, DDX39B, METTL25B, NPRL2, CIDEB, CNTROB, GNL3, AEBP2, ERCC3, SIDT2, NAPA, CD151, SOD2, PDCD5, DDIT3, NHSL3, GALK2, RASA4, MECP2, CNKSR1, MYBBP1A, SGK1, PSIP1, AEN, HOOK2, GPS2, PYCR1, ENTPD2, PHF12, ZNF692, CTPS1, DENND3, HSD3B7, RBM14, ELMOD3, AFDN, REV1, CCDC174, CNNM3, LRIG3, MMS19, MRPL15, GATD1, H3-3B, CCHCR1, TAF11, NOMO2, DAZAP2, LSS, MTMR10, PTPN18, CDKN2AIP, PCGF2, GTPBP6, MICAL1, B3GNT4, SLC2A4RG, ZGPAT, SMIM14, UBP1, TYSND1, BCKDK, ETHE1, CRELD1, CTIF, GLMP, NPIPB5, MEGF6, TUBB3, YPEL3, SRSF8, NOMO3, GRK2, HSPB1, ADD1, PTGFRN, ARHGEF1, IRF7, EEF1A1, PRMT5, GIGYF1, EFEMP2, HNRNPM, TLCD1, PABPC1, FAM156B, ZNG1E, ADAR, NIPBL, WIPF1, PLEKHH3, ERRFI1, ORMDL1, VPS37B, ARHGEF7, GRINA, TOR1B, EIF2B1, RWDD3, SERINC4, SLC26A6, FANCA, GDPD3, AMT, TRPT1, PFDN5, TMEM50B, SMOX, MAN2C1, TRIM21, TUBGCP6, MED12, IDUA, PPP4R2, CHTOP, MPDU1, ABCF3, RSAD1, CEP295, NRBP2, THUMPD1, CXCL2, NAPRT, DUOXA2, COMTD1, NPIPA2, GTF3C1, SLC75A1, FANK1, QTRT1, XPOT, CNOT3, CHMP1B, MRPL17, TECR, FADS3, MFSD11, TMEM33, YTHDC1, DMAP1, ANKRD13D, CIB1, CMTM4, SLC44A4, CAPN5, SNAP47, RNF145, PLK2, KRR1, DCAF15, CRTC2, TAF15, HLA-E, UBE2N, ATG16L1, BTN2A1, PPOX, CHERP, MLST8, COQ6, PSMA3, PPIL2, NUDT22, RNF213, HTRA2, FHIP1B, MYD88, AP1G2, PNISR, ADAM15, KCTD17, SLC20A1, GPS1, PDHB, ACADVL, ARAF, SUGP1, SHARPIN, SHMT2, SNAPC2, MCL1, TESK1, NDST2, HNRNPA2B1, NECAB3, MOK, PTPN6, COASY, ALKBH6, TNFRSF14, HDAC10, EIF2B5, HRAS, CYB561D2, SPPL2A, HES1, AHNAK2, APLNR, BOK, PPDPF, PHF10, TRAFD1, DNASE1, NSUN2, SNX12, CYP3A5, ASB13, NUP107, LRRC24, FLNB, DALRD3, NKIRAS2, ZBTB44, OCEL1, IGF2BP2, PACS2, PPP1R13B, WASHC1, ANKRD13A, PAN2, ECM1, ZNF652, DDAH2, AFAP1L2, AAMP, TGFBI, MED25, BAZ2A, PLEKHJ1, DTX3, TXNDC17, EPS8L1, NCK1, FAM219B, CCNT2, C1QTNF6, TCEAL1, PTP4A2, RMC1, EHMT2, KIAA2013, CLMN, COQ4, DNAJB2, LRRC32, OTUB1, PPIL3, FXR1, MRTO4, LRRC45, AMZ2, PRP4K, RBM3, NFKBIE, BRAT1, PUF60, GLIPR1, CD58, IL17RC, RNF123, MIEN1, CXXC5, POLR1D, LLGL2, TP53I3, RPL10A, P3H4, ARHGEF11, COQ8B, TTC31, SBF1, FLCN, REX1BD, ADCY3, IMP4, NPEPPS, FCGRT, DGKA, HPS4, RCC2, ACTB, RHBDF1, COX11, FBXO3, BLTP2, BOP1, SERF2, ACSL5, MYO9B, PNPLA2, TRIM3, SDR39U1, WDR33, FSTL3, P3H1, IFI27L1, CUL7, PPP1R10, POLR2I, SEC14L2, NPHP4, CLDND1, ZCCHC14, CDK11A, CPNE1, SERTAD3, MCRIP1, RAB3IP, RASSF7, CPSF1, MACROD1, ZNF516, EOLA1, UROD, KCTD15, MARVELD1, CAPG, MAP3K6, MAST2, SLC39A13, METRNL, METTL26, MLXIP, APBB3, KRT15, WDR45B, RNF215, ITM2B, ACVRL1, PSMD11, KHSRP, NECAP2, NABP2, NUP85, ZWINT, ANAPC5, BICDL2, NDUFV1, TIAL1, GUCD1, SNRNP70, SRSF7, MROH6, POLM, BRD3OS, ZDHHC6, PPP5C, HIKESHI, CCS, CFB, ZDHHC1, COMMD3, ZFP41, SIRT7, AGPAT3, RAB13, UQCC2, FKBP10, MYL6B, PIAS3, PAXIP1, YBX3, TIMELESS, GSS, ATOSA, FUBP1, TMEM39A, MTX1, NEIL1, FAAP20, RPL7L1, NRSN2, UBA3, OGG1, ARF4, TMEM147, PJA1, ZFC3H1, NIPSNAP3A, BAG6, PRPF40B, PLPP5, PDGFRB, PRKD2, ASPSCR1, UFD1, IKBKG, DECR2, ARL16, TIMCC, TBC1D3E, GGCX, CIMAP1B, ALDH3A2, CCDC28B, RHBDD3, TXNDC15, OLFML2B, UBE2I, MUTYH, PPRC1, PBXIP1, DDX47, PARP3, CTDNEP1, VPS39, TK2, FLOT1, SLX1B, CFAP298, RPS26, SLC35F5, PTPRM, SC5D, CYTH2, CROCC, UBAP2L, DDB2, CD74, RBM15, TAF1D, CDHR5, TUBA1B, CRY1, YTHDC2, GMPR2, PLXNB2, ACCS, MRPS12, CANT1, POP5, ZMYND8, ATP2A2, LTBP3, MPHOSPH8, CAPN10, MMP24OS, ITGB6, ANKRD23, TTI2, MPPE1, C1S, RETSAT, BAX, PTK6, RMDN3, FKBP11, STARD7, GLUL, PEX6, DMAC2, ANKRD54, PCGF3, DMKN, ESYT1, UQCRB, TPM2, MAPKAPK5, MPZL1, TGFB1I1, MAGT1, SLC4A2, PTOV1, PCIF1, PIP4K2C, ZBTB17, MTMR11, ICA1, PLAC9, TMEM41B, CLCN7, NAB2, TCEAL8, INPPL1, MADD, CTTN, GALK1, SPIN2A, MED15, STK25, SCRN2, RPL17, NT5C, INTS1, MITD1, CENPV, ACSS1, DCAF1, TMEM208, ATOSB, NEURL4, PRR14L, SMPD2, CRACR2B, RNF181, SIRAL2, RPL8, MYL6, DENND10, CDC42SE1, CUTA, ZNF598, ZACN, FZR1, PNN, SLC52A2, ACTMAP, PLXNA3, DUOXA1, MUC1, NHLRC3, GLYR1, FBXW5, CAPN12, AVL9, RNF44, SH3PXD2B, C11orf24, SETDB1, WDR11, SLC38A5, PXN, PABPC4, BBS1, PGAP2, CAMTA2, SMIM7, SLC44A1, KRT16, GPI, C14orf93, UBA52, USF2, SLC29A2, CDK18, RNF40, DCAF4, IAH1, ABCC10, PCSK7, PLXNB3, DHX38, SLC25A5, MAP1LC3A, WBP2, GOLGA8B, RHOF, HGD, NDRG2, AHR, IFT43, OGFR
Column: 41525_2020_159_MOESM6_ESM.xlsx-4852_IR_events-Unnamed_7
Caption: with significantly different inclusion levels between the two clusters (Fig. 4a and Supplementary Data **5**)  Supplementary Data 5

Genes (110): XPC, STAT6, SETDB1, PML, WHR1, RBM15, RECQL, EZH2, BAX, MDM2, MAX, XIAP, CYLD, TCF3, FUS, NFKBIE, KMT2B, FUBP1, PABPC1, KDM5C, FSTL3, BIRC3, MYD88, CNOT3, POLG, SMARCD1, GPS2, MAF, PSIP1, HDAC7, RNF43, DDIT3, RTEL1, CD58, PTK6, BCL3, ELF3, FEN1, DNM2, MUTYH, CRKL, DUSP22, TAF15, EED, B2M, DDB2, TNFRSF14, FLCN, SGK1, AKT1, INPPL1, HRAS, TRAF7, POU5F1, ERCC3, TRIM27, DAXX, RECQL4, GTF2I, MST1R, PTPN6, ERBB3, CNBP, TYK2, MEN1, PER1, ERRFI1, HNRNPA2B1, VEGFA, SFPQ, PTPN1, RAF1, PDGFRB, NFKBIA, ATXN2, RPS6KB2, ERF, MED12, STAT3, MCL1, H3-3B, NDRG1, AKT2, SPEN, BAP1, CTNNB1, ACTG1, CHD2, SRSF3, IGF2BP2, LZTR1, TP53BP1, ARAF, CALR, DDX5, CD74, LRIG3, CRBN, FANCA, EWSR1, SRSF2, TFE3, MST1, XBP1, ERBB2, ERCC5, NAB2, PLCG1, IKBKB, RPL10
Column: 41525_2020_159_MOESM6_ESM.xlsx-Oncokb_cosmic_4852-Supplementary_Data_5_List_of_differentially_retained_introns_between_IR_clusters
Caption: with significantly different inclusion levels between the two clusters (Fig. 4a and Supplementary Data **5**)  Supplementary Data 5

Genes (62): TIAL1, TPM4, SNRNP48, DNAJC8, FLNB, NXF1, PHAX, FSAF1, MTDH, PRPF40B, VIRMA, DDX1, SEC23A, MCM6, YWHAQ, HNRNPK, MAPRE1, ANXA1, SRPK3, MBNL2, SLBP, SAFB2, FYTTD1, LSM3, NAF1, HNRNPR, EIF4G3, EIF4E, PDIA6, CHTOP, CIRBP, LUC7L, MAT2A, PSMA6, HNRNPH1, CPNE3, MAP4, TRA2A, U2AF1L4, PGAM1, RBM34, PABPN1, FCF1, ZFC3H1, CLK2, SNRNP40, DDX6, IPO5, ZC3HAV1, CLK1, PAFAH1B2, SRP72, EIF2S1, YWHAG, RAB10, RDX, FLNA, RC3H2, G3BP1, DDOST, SUPT16H, NUCLEOLIN
Column: 41525_2020_159_MOESM15_ESM.xlsx-prognostic_rbp_PFI_sig-Supplementary_Data_14_List_of_significant_prognostic_RBP_genes
Caption: groups with the Survminer package resulted in groups with significantly different PFIs (Supplementary Data **14**)  Supplementary Data 14

Genes (25): HNRNPH1, PARK7, ZFC3H1, HNRNPDL, TIA1, EIF4A1, RNPC3, ZRANB2, YWHAB, PTBP2, POU5F1, CLK2, RBM5, SRSF11, RBM6, SRSF2, RBM25, LUC7L3, LUC7L, PRPF39, MATR3, ARL6IP4, DDX55, RBM33, TRA2A
Column: 41525_2020_159_MOESM13_ESM.xlsx-correlation_RBP_IR-Supplementary_Data_12_Correlation_between_RBP_expression_and_intron_retention_levels
Caption: (Pearson correlation coefficient ≥ 0.7, adjusted p < 0.05) RBP-IR event pairs (Supplementary Data **12**)  Supplementary Data 12

Genes (120): MAU2, SPPL2B, ZSWIM8, OXA1L, SF3B1, FAAP100, ACTR1B, TIAL1, SUN1, DGKA, DDX55, AUP1, TRPT1, CYBC1, ZDHHC8, SLC38A2, RSAD1, DVL3, SLC17A9, PARP6, HDAC6, CDK5RAP3, ECHDC2, EPS8L2, SLC25A28, PTCD3, SH3GLB2, MAT2A, CLK2, THOC2, ATP13A1, USF1, SRRT, STAT6, GDI1, TUG1, DCAF5, DNAJA4, LUC7L3, PAN2, TRMU, ZMIZ2, RHBDF1, ARGLU1, INTS3, MARCHF6, SRRM1, PIP4K2B, FHIP2B, TRPC4AP, DCAF8, RBM6, RBM39, PTPN23, GGA2, GANAB, EDC4, GBA2, GTPBP2, INPPL1, FBXO9, CMTR1, FCHSD1, AKAP17A, IP6K2, PHKG2, CCNL1, ANKZF1, CUL7, ATG4B, SRRM2, IKBKG, RXRB, MFN1, UBE2G2, SRSF1, ACADVL, SRSF2, STAT2, PLXNB1, SUPT7L, RAD9A, STK38, MAN2C1, MFSD8, STX4, TIA1, METTL17, OGT, NISCH, ARFGAP1, NAXD, WDR73, TRMT2A, TMEM259, CDK2, HNRNPH1, EWSR1, NPEPPS, RHOT2, NEK9, SMURF1, MSL3, SPSB3, LZTR1, FYRD1, TMEM63A, CDK10, ACIN1, LDB1, ANGEL2, TSC2, ERCC3, GGA1, IST1, IKBKB, TANGO2, DDX17, ZNF316, CTTN
Column: 41525_2020_159_MOESM13_ESM.xlsx-correlation_RBP_IR-Unnamed_4
Caption: (Pearson correlation coefficient ≥ 0.7, adjusted p < 0.05) RBP-IR event pairs (Supplementary Data **12**)  Supplementary Data 12

Paper: PMC7733475 (part 3 of 6)
